Source: Rummagene, which extracts columns of genes from supplementary tables. Genes are given as human symbols even where the study used another organism, and not in the table's order.

Genes (6): H1-2 H1-3 H1-1 H1-6 H1-4 H1-5
Column: 41598_2025_Article_93713.nxml-Table_12-Assumption

Genes (5): H1-6 H1-4 H1-5 H1-1 H1-2
Column: 41598_2025_Article_93713.nxml-Table_14-Assumption

Paper: PMC11994809
